Paper: PMC12221355
Source: Rummagene, which extracts columns of genes from supplementary tables. Genes are given as human symbols even where the study used another organism, and not in the table's order.

Column: mmc1.docx-0-Gene
Genes (8): SLC2A4, PFKFB3, HK2, GAPDH, MEF2D, PDK4, KLF15, HDAC5
